Paper: PMC7860037
Source: Rummagene, which extracts columns of genes from supplementary tables. Genes are given as human symbols even where the study used another organism, and not in the table's order.

Column: 13287_2020_Article_2102.nxml--Gene
Caption: Expression levels of targeted genes (Table **1**)  Sequences of primers used in qPCRPPARγR:ADIPOQLepCEBPAAKT1AKT2SHBGAHSGp53BaxBcl-2p21Casp-3Casp-9PERKCHOPIRE1ATF6XBP1SOD1 (Cu/Zn SOD)SOD2 (Mn SOD)CATGAPDH
Genes (15): ADIPOQ, AHSG, AKT1, AKT2, ATF6, BCL2, CAT, CEBPA, DDIT3, EIF2AK3, ERN1, GAPDH, SHBG, TCEAL1, XBP1
